Paper: PMC3393725
Gene lists read by software from the paper's tables and supplementary files (Rummagene). Names were converted to human gene symbols, whatever the organism studied; row order is not kept.

Column: pone.0038508.pdf-1-Unnamed_0
Genes (12): BMP3, C10orf120, ENHO, FBL, HTR1B, IRF4, MYCL, NPC1L1, RUNX1T1, SCFD2, USP2, ZNF577

Column: pone.0038508.s004.xls-Sheet1-Gene_name
Caption: **Table S1**  MXD3 target genes and expression profiles. *Genes in this list were selected from ChIP-chip results based on the following criteria: peak values >3 in at least one biological replicate and/or peak values >2 in both biological replicates. Mxd3 targets that were validated by PCR with an independent ChIP sample are highlighted in yellow. ¶ChIP 1 and ChIP 2 represent the peak values of two biologically independent experiments and are calculated from promoter array signals using the Max4 algorithm. Significant peak values are highlighted in blue (>3) or light blue (>2). &Expression profile values represent fold increase in mRNA abundance calculated as in Table 1. Based on the criteria described in the Results section, upregulated genes are highlighted in red and downregulated genes are highlighted in green. N/A indicates genes not present on the array platform used.(XLS)  Click here for additional data file
Genes (703): ABCA2, ABHD2, ABT1, ACIN1, ACSS2, ACTG2, ADAM23, ADAMTS17, ADAMTS4, ADGRF5, ADGRL1, ADH1A, AFF3, AFG2B, AFTPH, AGXT2, AKNAD1, ALDH8A1, ALKBH1, ALOX15, ALOX15B, AMPD2, ANGEL1, ANGPTL1, ANKFN1, ANKRD1, ANKRD13B, ANKS1B, ANXA4, AOC3, AP3M1, APOD, ARF5, ARFIP2, ARHGEF1, ARHGEF9, ARL4C, ART1, ARX, ASAH2, ASCL2, ASIC2, ASPH, ATAT1, ATG9A, ATP1B1, ATP4A, ATP5MC3, ATP5MK, ATP6V0A2, ATRNL1, BABAM1, BACC1, BAZ2A, BCAS2, BCL11A, BCL11B, BDNF, BGN, BHLHE40, BMP3, BNIPL, BPIFA1, BPIFB1, BPIFB2, BRD8, BRD9, BSCL2, BSPRY, BTK, BTN2A1, BTN3A2, C10orf120, C12orf42, C18orf54, C1QTNF4, C1RL, C22orf23, CABLES1, CACNA1B, CACNG7, CALN1, CAMKK1, CAPN13, CARD11, CARMIL1, CASQ1, CAV3, CCAR2, CCDC121, CCDC22, CCDC28A, CCDC60, CCDC97, CCNH, CCR9, CD101, CD300C, CD5L, CD68, CD81, CDC5L, CDC6, CDH7, CDK5RAP1, CDKL5, CEACAM4, CENPI, CENPK, CENPW, CEP120, CEP83, CETN2, CETP, CFAP44, CFAP68, CFTR, CGREF1, CHAT, CHCHD6, CHMP2A, CHRNB1, CIZ1, CLCN4, CLDN11, CLDN17, CLN6, CMKLR2, CMSS1, CMTM5, CNGA4, CNIH3, CNN1, COG4, COL12A1, COQ8B, CORO2A, CPNE1, CPT1B, CPXM2, CRADD, CRAT, CRMP1, CRYZ, CSMD3, CSNK2A1, CST1, CST9, CTH, CTHRC1, CTSE, CUEDC1, CXCL13, CXCL5, CXCR2, CXXC5, CYP2F1, DCTN4, DDX24, DEFA3, DEFB129, DEGS2, DGKK, DGKZ, DGLUCY, DIO1, DKC1, DLC1, DLG2, DLGAP5, DMD, DNAJC18, DNAJC3, DNAL1, DND1, DPAGT1, DPP3, DUSP12, DUT, DYNLL2, DZANK1, EARS2, ECE2, EDN1, EFCAB11, EIF3E, EIF3F, ELL2, ELMO1, ELP3, ENHO, EPB41L4B, EPHA1, EPHA7, EPS8L1, ERCC8, ERV3-1, ESPL1, ESRP2, ESRRG, ESX1, ESYT2, EVA1C, EVX1, EXOC5, FAAP100, FAM110D, FAM111B, FAM180A, FBL, FBXL22, FCAMR, FCN2, FECH, FGF13, FGF14, FKBP3, FKBP8, FLRT2, FLVCR1, FNBP1L, FTH1, FTSJ3, GABRA5, GALNT10, GALNT8, GARNL3, GAS2, GAS2L1, GATA1, GCK, GDI1, GFM2, GFOD1, GFRA2, GIMAP5, GIMAP7, GJD2, GORASP1, GOSR1, GPATCH2, GPR101, GPR4, GPR85, GPT2, GRB10, GREM2, GRIN2A, GSTA2, GUF1, H2AC4, H2AX, H2BC11, H3C6, HCRTR2, HEATR1, HK2, HMGB4, HMX2, HOXA9, HOXB3, HOXC10, HRH2, HS3ST4, HSD17B2, HSP90AB1, HTR1B, IFT38, IL17F, IL2RG, ILKAP, ILRUN, INO80C, INSIG1, INTS13, IQCN, IREB2, IRF3, IRF4, ISG20L2, ITLN2, ITPR2, IVNS1ABP, KATNB1, KCNAB1, KCNC4, KCNH1, KCNJ1, KCNJ15, KCNK10, KCNK12, KCNK18, KCNN4, KCNT2, KDM4B, KIAA0319, KIF16B, KIF5A, KIFAP3, KLF13, KLHDC8B, KLRC4, KLRG1, KPNA4, KRCC1, KRT33B, KRT36, KRT77, LACRT, LAMTOR1, LCMT2, LHX1, LIM2, LIMK2, LIN9, LIPE, LMF1, LMO3, LNX1, LPAR4, LRAT, LRP1B, LRRC2, LRRC28, LRRC37B, LRRC74A, LRRK1, LRRN2, LSS, LTB4R2, LUC7L, LY6E, LY6G5B, LY9, MACROD2, MAD2L1BP, MAGED1, MAGED4, MAGEE2, MAOA, MAP3K9, MAPK8IP2, MAX, MBL2, MC2R, MCM7, MCOLN1, MDN1, MECP2, MED19, MED21, MEIS1, MET, METTL1, METTL15, MIDN, MIF, MIXL1, MKKS, MLN, MMUT, MPP7, MPV17, MRAS, MREG, MROH8, MRPL24, MRPL43, MRPS21, MRPS28, MRPS31, MTFR1, MTFR2, MTHFD1, MYCL, MYH7, MYL4, MYNN, MYO18A, MYO7A, NALCN, NAV1, NCOA3, NDN, NEGR1, NEU1, NGRN, NIFK, NIN, NOCT, NOP16, NOXRED1, NPC1L1, NPC2, NPM3, NPRL2, NR6A1, NREP, NSG2, NSRP1, NUFIP1, NUMA1, OAS3, OLFML1, OR10H1, OR14I1, OR1L3, OR2AE1, OR2M4, OR2T6, OR4C12, OR4K13, OR4X1, OR51G2, OR51I2, OR52A5, OR52B2, OR52E4, OR52I1, OR52K2, OR5D14, OR5D16, OR6N1, OR8D1, OR9G9, OSBPL11, OSGEP, OSR2, OXA1L, PAEP, PALM2AKAP2, PANK1, PAX4, PC, PCDH12, PCDH19, PCSK6, PCYT1A, PDE4DIP, PDGFRB, PDGFRL, PDZD8, PEX12, PEX7, PGAP3, PHB2, PIGM, PIGS, PIK3R4, PISD, PLAUR, PLEKHG4, PLEKHG5, PLGLB1, PLIN1, PLK2, PLSCR2, PLXNA2, PMP22, PNPT1, POLD1, POLDIP2, POU3F4, PPP1R10, PPP1R1A, PPP1R3F, PRAM1, PRAMEF1, PRAMEF4, PREX1, PRICKLE2, PRIMA1, PRKCG, PRLH, PROK1, PROP1, PROX1, PRUNE2, PSMA2, PSMA5, PSMB10, PSMB3, PSMD1, PSME2, PTGFRN, PTMS, PTPN20, PTPRN2, PTRH2, PTTG1, PUS7L, PVALB, PWP1, PYCR3, QPCT, RAB5C, RADX, RAPGEF3, RARRES1, RASIP1, RBM19, RBMXL1, REEP1, RESF1, RFT1, RFX4, RFX6, RGS13, RHCE, RIMBP2, RIOK2, RNASE10, RNF168, RNF180, ROBO3, RORA, RPL12, RPL3, RPL38, RPL4, RPL9, RPS6KA5, RRP36, RTN4IP1, RUMY1, RUNX1T1, RYR2, S100A16, SAA2, SARNP, SATL1, SCAND3, SCD, SCFD2, SCGB1D1, SCLT1, SCLY, SCN10A, SDR39U1, SEMA7A, SERPINA1, SERPINA7, SERPINB10, SETMAR, SF3B2, SFTPD, SH3GLB1, SH3KBP1, SHROOM1, SIM1, SIPA1L2, SLC15A3, SLC2A13, SLC37A2, SLC38A2, SLC3A2, SLC43A3, SLC4A2, SLC6A12, SLC8A3, SLC9A6, SLC9C1, SLCO1C1, SLCO5A1, SMAD1, SNRK, SNW1, SNX8, SOX4, SP7, SP8, SPACA1, SPATA13, SPRING1, SPRR4, SPRY3, SPTBN2, SRM, SRP54, ST3GAL4, ST8SIA5, STIM2, STX2, SULT1C2, SUPV3L1, TAF1D, TAF6, TAL2, TAPBP, TAPBPL, TARS1, TAX1BP1, TBC1D10B, TBC1D15, TBC1D21, TBX3, TDRD1, TEAD4, TEK, TEKTL1, TEX13B, TG, TGFBI, TGFBR1, TIMM23, TIMM8B, TLNRD1, TM4SF1, TM9SF2, TMEFF2, TMEM129, TMEM139, TMEM147, TMEM217, TMEM229B, TMEM59, TMEM65, TMEM97, TMPRSS11F, TMPRSS12, TNC, TNPO2, TNS4, TP53INP1, TP53TG5, TPM1, TRAF3IP2, TRAPPC6B, TREML1, TRIM11, TRIM38, TRIM54, TRMT5, TROAP, TRUB2, TSLP, TSPO2, TSPYL5, TTF2, TTPAL, TUBA4A, TUBA8, UBL4B, UGT1A3, ULK2, UQCRQ, USP2, UTP25, UTP6, VARS2, VCF1, VILL, VIPAS39, VPS33B, VPS37B, VTN, WARS1, WBP11, WBP4, WDR46, WDR5B, WDR75, WDR83OS, WDR89, WLS, WNT9B, WWP1, XIRP1, XPR1, YBX1, YIPF3, ZACN, ZAR1, ZBTB41, ZC3H10, ZDHHC24, ZEB2, ZFAND1, ZNF117, ZNF141, ZNF142, ZNF197, ZNF226, ZNF300, ZNF311, ZNF334, ZNF366, ZNF395, ZNF462, ZNF480, ZNF502, ZNF528, ZNF569, ZNF577, ZNF587, ZNF608, ZNF623, ZNF71, ZNF766, ZNF792, ZNG1B, ZNG1E, ZSCAN2
